Gene lists read by software from the paper's tables and supplementary files (Rummagene). Names were converted to human gene symbols, whatever the organism studied; row order is not kept.

Genes (1888): AASS, ABAT, ABCA10, ABCA9, ABCB1, ABCB5, ABCC3, ABCC6, ABCC9, ABCF1, ABCG2, ABCG8, ABI3, ACKR2, ACOXL, ACTA1, ACTL10, ACVR1B, ADAM12, ADAM22, ADAM28, ADAMTS14, ADAMTS17, ADAMTSL2, ADAMTSL3, ADAP1, ADARB2, ADAT3, ADGRA3, ADGRB2, ADGRD2, ADGRE2, ADGRG1, ADGRG2, ADGRG5, ADGRG6, ADGRL2, ADIPOQ, ADRB1, ADRB2, AFAP1L2, AFDN, AFF3, AGBL4, AGTRAP, AGXT, AHDC1, AICDA, AKAP12, AKAP13, AKAP19, AKAP5, AKAP6, AKAP9, AKNA, ALDH4A1, ALDH5A1, ALDH7A1, ALG10, ALS2, ALX3, AMDHD1, AMIGO1, AMOT, AMPH, ANGPT2, ANK3, ANKRD12, ANKRD17, ANKRD26, ANKRD35, ANKRD40CL, ANKRD50, ANKRD52, ANKRD62, ANKS4B, ANPEP, AP1S3, AP4S1, APBB2, APCDD1, APOBEC3A, APOBEC3B, APOBEC3C, APOBEC3F, APOBEC3G, APOBR, APOD, APP, ARAP2, ARHGAP20, ARHGAP22, ARHGAP23, ARHGAP24, ARHGAP26, ARHGAP28, ARHGAP31, ARHGAP42, ARHGAP5, ARHGDIG, ARHGEF12, ARHGEF26, ARHGEF28, ARHGEF3, ARL13B, ARL15, ARMC9, ARMCX1, ARPIN, ARVCF, AS3MT, ASAH2B, ASB11, ASB2, ASCL2, ASMT, ASRGL1, ASTN2, ASXL2, ATAD3C, ATN1, ATP10B, ATP10D, ATP1A3, ATP5MF-PTCD1, ATP5MGL, ATP6V0A1, ATP6V0D1, ATP6V1G2, ATP9A, AUTS2, B3GALT2, B3GLCT, B3GNT5, B3GNT7, B4GALNT3, B4GALT5, B4GALT6, BAIAP2L1, BANK1, BARX2, BASP1, BAZ2B, BBS10, BBS12, BBS5, BCAM, BCAR1, BCDIN3D, BCHE, BCL11A, BCL2L1, BCL2L11, BCL6B, BEND4, BICC1, BICD1, BIRC3, BRI3, BST1, BTBD3, BTBD9, BTNL9, BTRC, C14orf132, C18orf54, C19orf84, C1QL3, C1orf167, C1orf21, C1orf226, C3AR1, C5AR1, C6orf132, C6orf141, C8orf34, C8orf88, CA13, CA5A, CABYR, CACNG8, CALB1, CALCRL, CAMSAP2, CAPN3, CAPN5, CARD6, CARMIL3, CASD1, CASKIN2, CASP3, CASZ1, CATSPER2, CATSPERG, CAV2, CBX2, CBX6, CC2D2B, CCDC116, CCDC136, CCDC144A, CCDC152, CCDC171, CCDC27, CCDC88A, CCL1, CCL16, CCL18, CCL2, CCL22, CCL23, CCL3, CCL3L1, CCL3L3, CCL4, CCL4L2, CCL5, CCNA2, CCND1, CCNE2, CCNJL, CCPG1, CCR1, CCR5, CCR6, CCRL2, CD160, CD163, CD1A, CD200, CD244, CD276, CD300A, CD302, CD34, CD80, CD82, CD93, CDC42BPB, CDC50B, CDH17, CDH18, CDH2, CDH7, CDHR1, CDK14, CDK18, CDKL5, CDKN2A, CDKN2B, CDYL2, CEACAM19, CEACAM6, CEBPA, CEBPD, CECR2, CELSR1, CEMIP2, CENPE, CEP112, CEP126, CEP15, CERS6, CFAP54, CFAP74, CFAP97D1, CFH, CFHR2, CFHR3, CFI, CHCHD10, CHD9, CHIT1, CHN2, CHRD, CHRM5, CHST1, CHST10, CHST12, CHSY3, CIMIP2B, CIP2A, CIRSR, CKAP2L, CKAP5, CKLF-CMTM1, CKMT2, CLCN7, CLDN1, CLDN11, CLDN12, CLDND2, CLEC12B, CLEC18A, CLEC4C, CLEC7A, CLGN, CLIC4, CLIP2, CLNK, CLSPN, CLSTN3, CLTC, CMBL, CMKLR2, CMTM1, CMTR2, CNKSR3, CNTLN, CNTN2, COA7, COBLL1, COCH, COL16A1, COL23A1, COL6A1, COL6A2, COL6A3, COL8A1, COLEC12, COLGALT2, CORIN, CPD, CPLX2, CPM, CPNE8, CPQ, CPT1A, CRACDL, CRIM1, CRIPTO, CRPPA, CRTAM, CRTC1, CSE1L, CSF1, CSF2, CSF2RA, CST6, CSTF1, CTBP2, CTCFL, CTIF, CTNND1, CTSD, CTSW, CTTNBP2NL, CUX2, CWF19L2, CX3CR1, CXCL14, CXCR2, CXCR3, CXCR6, CXXC5, CXorf65, CYBB, CYFIP1, CYP2B6, CYP2D7, CYP2W1, CYP4B1, CYP4F22, CYRIA, CYS1, CYTH3, CYTL1, DAAM1, DAB2, DAND5, DAPK1, DBH, DBNDD2, DCBLD2, DCDC2B, DCLK2, DCUN1D1, DDAH2, DDIAS, DDIT4L, DDR1, DENND2C, DENND2D, DENND5B, DGKH, DHDDS, DHFR2, DHX57, DIAPH3, DISP2, DKK2, DLG5, DLL1, DMD, DMPK, DMRTC1, DMWD, DMXL2, DNAAF4, DNAH2, DNAH9, DNAI3, DNAI4, DNAJB5, DNAJC22, DOC2B, DOCK1, DOCK5, DOCK6, DOCK7, DOLK, DPF3, DPPA4, DRAXIN, DRC8, DRICH1, DSEL, DSG3, DTHD1, DTX1, DTX2, DUSP19, DYNC2H1, DYRK1B, DYRK3, DYSF, EBI3, ECHDC2, ECM2, ECT2, EDARADD, EFCAB13, EFCAB3, EFCAB8, EFNA5, EGFL8, EGR2, EGR3, EHD3, EHHADH, EIF5AL1, EIF5B, ELAVL2, ELFN1, ELL2, EMID1, EMP1, ENAM, ENC1, ENPEP, ENPP1, ENPP4, ENPP6, ENTPD1, ENTPD7, EOGT, EOMES, EPB41L2, EPCAM, EPDR1, EPG5, EPHA1, EPHA10, EPHB1, EPPIN, ERCC4, ERCC6L, ERFE, ERMP1, ESCO2, ESF1, ESPN, ESR1, ESRP2, ETV1, ETV5, EXD1, EXOC6, EXOG, EXPH5, EXTL2, EYA3, EYS, F2R, F8A3, FAM111A, FAM111B, FAM120C, FAM124A, FAM131B, FAM169A, FAM171B, FAM184B, FAM221A, FAM222B, FAM241A, FAM3C, FAM47E-STBD1, FAM81A, FANCD2OS, FASLG, FAT2, FAT4, FBLIM1, FBN1, FBXL18, FBXL2, FBXO10, FBXO2, FBXO30, FBXO44, FBXO48, FBXW10, FCAR, FCGR2A, FCGR2B, FCGR2C, FCGR3A, FCGR3B, FCHO2, FCMR, FCRL3, FCRLB, FER, FERRY3, FEZ1, FFAR4, FGD2, FGD4, FGF2, FGF23, FGF5, FGFR2, FGFRL1, FGR, FHDC1, FJX1, FKBP11, FLG, FLRT2, FMC1-LUC7L2, FMNL3, FMO5, FN1, FN3K, FNDC3B, FNDC5, FNIP1, FOXP2, FOXP4, FRAS1, FRK, FRMD4A, FRMPD1, FRRS1, FRRS1L, FSBP, FSIP2, FSTL3, FTO, FUT2, FUT7, FUT8, FZD8, GAB1, GAB3, GABRG3, GAD2, GAPT, GAREM2, GARIN1A, GAS1, GAS7, GATD3, GBP3, GBP4, GBP7, GCNT1, GCNT3, GCOM1, GCSAML, GDAP1, GDPGP1, GEM, GFOD1, GGT6, GGTA1, GHSR, GIMAP1-GIMAP5, GIMAP4, GIMAP7, GJC1, GLDC, GLI3, GMEB1, GMPR, GNB3, GNB4, GNG11, GNG12, GNG5B, GNGT2, GNLY, GNPTAB, GOLGA6L22, GOLGA6L4, GOLGA8F, GOLGA8M, GOLGA8Q, GOLGA8R, GOLIM4, GP5, GPAT3, GPATCH2, GPC1, GPM6A, GPM6B, GPR12, GPR137C, GPR141, GPR153, GPR174, GPR18, GPR27, GPR34, GPR37L1, GPR75, GPR75-ASB3, GPR82, GPR84, GPRASP1, GPRASP3, GPRC5C, GPRIN1, GRAMD1C, GRAMD2A, GREB1, GREM1, GRHL1, GRIK4, GRIN1, GRIN3B, GRK4, GRM7, GRN, GSDMB, GSG1, GSN, GSTM1, GSTM4, GSTT1, GTF2H2C, GTF2IRD1, GTF2IRD2, GUCY1A1, GUCY1B1, GZMH, GZMK, H2BC12, H2BC12L, H3C6, H4C3, H4C8, HACD1, HAP1, HAVCR2, HBB, HBG2, HDAC11, HDAC9, HDC, HDGFL3, HDX, HECTD2, HECW1, HEG1, HES2, HFE, HHAT, HIF3A, HIP1, HIVEP3, HLA-DMB, HLA-DQA1, HLA-DQA2, HLA-DQB1, HLA-DRB4, HLA-G, HLX, HMCN1, HMGCR, HMGN5, HMMR, HMOX1, HMSD, HNRNPA1L3, HOPX, HOXA1, HOXA10, HOXA3, HOXA4, HOXA7, HOXA9, HOXB3, HOXB4, HOXB5, HOXB6, HOXB7, HRK, HRNR, HS3ST1, HS3ST3B1, HSD17B14, HSPA4L, HSPBAP1, HSPE1-MOB4, HTN1, HTN3, HVCN1, HYAL1, HYLS1, ICA1L, IER3, IFI16, IFITM10, IFNG, IFT27, IFT54, IGF2BP1, IGF2BP2, IGF2BP3, IGFBP5, IGFLR1, IGSF6, IHO1, IKZF2, IKZF3, IL10, IL12RB2, IL15, IL17D, IL17RD, IL17RE, IL1R1, IL1RN, IL20RB, IL23R, IL27RA, IL33R, IL40, IL4I1, IL5, IMPG2, INAVA, INHBA, INSC, INSL3, INSR, IPO11, IQCJ-SCHIP1, IQCM, IQCN, IQGAP3, IQSEC2, IRAK2, IRAK3, IRF6, IRF8, ITGA10, ITGA3, ITGA7, ITGAD, ITGAV, ITGB5, ITGB8, ITPRIPL2, ITSN1, IVNS1ABP, IZUMO2, JADE2, JADE3, JAKMIP2, JAZF1, JHY, JPH1, KALRN, KANK3, KBTBD7, KCNA2, KCNA7, KCNC1, KCNE1, KCNE4, KCNG1, KCNJ15, KCNJ3, KCNJ5, KCNJ6, KCNMB1, KCNQ2, KCNQ3, KCNRG, KCNV1, KCTD1, KCTD19, KHDC4, KIAA0408, KIAA0825, KIAA0930, KIAA1210, KIAA1328, KIAA1614, KIAA1671, KIF13A, KIF26B, KIF6, KIFBP, KIFC3, KIR2DL1, KIR2DL2, KIR2DL3, KIR2DL4, KIR2DS2, KIR2DS4, KIR3DL1, KIR3DL2, KIR3DS1, KIRREL2, KLHL13, KLK10, KLRC1, KLRC2, KLRC3, KLRC4, KLRD1, KLRF1, KLRK1, KNL1, KRABD2, KREMEN1, KRT1, KRT72, KRT73, KRT79, KRT85, KYNU, L3MBTL4, LACC1, LAIR2, LAMC1, LANCL3, LARGE1, LARP4, LAX1, LCN10, LCOR, LCTL, LDB2, LDB3, LDLRAD2, LDLRAD3, LDOC1, LEMD1, LEP, LGALS9B, LGALS9C, LGR6, LGSN, LHFPL6, LHX4, LHX9, LIG4, LILRA6, LILRB1, LILRB2, LIM2, LIMS3, LIPH, LLGL2, LMO4, LMOD3, LMTK1, LMX1B, LOC102724594, LPAR3, LPAR5, LPAR6, LRCH3, LRG1, LRMDA, LRP11, LRP12, LRP3, LRRC1, LRRC19, LRRC3, LRRC36, LRRC37A3, LRRC4, LRRC69, LRRC74B, LRRC8E, LRRCC1, LRRK2, LRRN1, LRRTM4, LRTM3, LST1, LTA, LTB, LTBR, LY6G5B, LY6G5C, LYST, LZTFL1, MAB21L3, MACC1, MACROD2, MAF, MAGEA10, MAGED4, MAGI1, MAGI2, MAGI3, MAN1A1, MANBAL, MANEAL, MAOB, MAP10, MAP1LC3A, MAP1LC3B2, MAP1S, MAP3K20, MAP3K5, MAP4K3, MAP7D2, MAPK11, MARCKS, MARVELD1, MARVELD2, MATK, MB, MBD6, MBNL2, MBOAT2, MCOLN2, MCOLN3, MCRIP1, MED12L, MED18, MEF2A, MEF2B, MEF2C, MEIS1, MELTF, METTL2B, MFAP1, MFAP3, MFAP3L, MFGE8, MFSD2A, MGA, MGAT4C, MGLL, MICAL3, MICU3, MILR1, MIPOL1, MISP, MITF, MIXL1, MKI67, MLC1, MLIP, MMP14, MMP17, MMP9, MMRN1, MOBP, MOGAT3, MORC4, MPIG6B, MRAS, MRC2, MRGPRX3, MRO, MS4A1, MS4A2, MS4A4E, MS4A7, MSANTD1, MSANTD2, MSC, MSMO1, MSMP, MSR1, MSRB3, MT-ATP6, MT-ATP8, MTCL2, MTCL3, MTCP1, MTNAP1, MTREX, MUC5AC, MUC5B, MUCL1, MYBL1, MYO15B, MYO1D, MYO1E, MYPOP, NAB2, NAGK, NALCN, NANOG, NAV3, NBEA, NBPF1, NBPF11, NBPF20, NBPF3, NBPF4, NBPF9, NCALD, NCAM1, NCEH1, NCF1, NCKAP1, NCKAP5L, NCMAP, NCOA1, NCOA2, NCR1, NCR2, NDN, NDUFA3, NEDD4, NEDD4L, NEDD8-MDP1, NEDD9, NEK5, NEK6, NEUROD2, NF1, NFIC, NFKB2, NFKBID, NGFR, NHLRC1, NHS, NHSL1, NICN1, NICOL1, NINJ2, NKG7, NKIRAS1, NLRP12, NLRP2, NLRP2B, NLRP7, NLRP8, NME8, NMNAT1, NMNAT3, NOMO3, NOPCHAP1, NOS1AP, NOSTRIN, NOTO, NPDC1, NPIPA3, NPIPA8, NPIPB15, NPIPB2, NPIPB4, NPM2, NPPA, NPTXR, NR4A3, NR5A2, NR6A1, NRBP2, NRG4, NRGN, NRIP1, NRXN3, NSG1, NTRK2, NUAK1, NUDT4B, NUPR1, NUTM2B, NUTM2G, NYAP2, OAF, OASL, OCLN, OCSTAMP, OLFML2A, OMG, OPHN1, OPRD1, OR10A2, OR10G4, OR10H1, OR10K1, OR14J1, OR1A1, OR1M1, OR2A25, OR2A4, OR2AG1, OR2AP1, OR2G6, OR2L2, OR2T12, OR3A2, OR4D9, OR4F15, OR4F17, OR51E2, OR52A1, OR52I1, OR56A4, OR5A1, OR5AS1, OR5H14, OR6J1, OR6Y1, OR7A17, OR7D2, OR7D4, OR7G2, OR8D4, OR9H1, OSBPL5, OSTM1, P2RY1, P2RY11, P2RY14, PACSIN2, PAK6, PALD1, PALM, PANK1, PARD3, PARS2, PAWR, PBRM1, PCDH11X, PCDH9, PCDHB13, PCDHGA6, PCDHGA8, PCDHGB6, PDCD1, PDE11A, PDE4C, PDGFA, PDGFD, PDGFRB, PDK2, PDK4, PDLIM4, PDP2, PDZD2, PDZK1, PEAK1, PEAK3, PEBP4, PECAM1, PEG10, PEX12, PHACTR1, PHAX, PHETA1, PHEX, PHF23, PHLDB2, PHOSPHO1, PI16, PI4K2A, PIAS1, PICK1, PIGM, PIGY, PIK3AP1, PIK3CG, PIK3R3, PILRA, PIP5K1B, PISD, PITX2, PIWIL3, PKN3, PLA2G2D, PLA2G4A, PLA2G4C, PLAAT3, PLAGL1, PLCB1, PLCH1, PLCZ1, PLD1, PLD2, PLEK, PLEKHA1, PLEKHA5, PLEKHG2, PLEKHH1, PLG, PLLP, PLOD2, PLS3, PLXDC1, PLXDC2, PLXNA1, PLXNA2, PNLIPRP1, POLR1G, POLR2J2, POLR2J3, POLR3B, POPDC1, POTEE, POTEF, POU2F2, POU5F1B, PPAN-P2RY11, PPARG, PPEF2, PPFIA3, PPIAL4E, PPIG, PPM1K, PPM1L, PPM1N, PPP1R12A, PPP1R13B, PPP1R16B, PPP1R9A, PPP2R2B, PPP3CA, PRDM11, PRDM13, PRF1, PRICKLE1, PRKCZ, PRKD3, PRKN, PRLHR, PRND, PROCR, PROS1, PROX2, PRR11, PRR19, PRR27, PRR5L, PRRG3, PRRG4, PRRT3, PRSS1, PRSS57, PRTFDC1, PRUNE2, PTAFR, PTCHD1, PTGDR, PTGFRN, PTGIR, PTGIS, PTK2, PTPN12, PTPN13, PTPN22, PTPN4, PTPN6, PTPRE, PTPRG, PTPRM, PVR, PVRIG, PWP2, PXDN, PYHIN1, QPCT, QRICH2, QSOX1, RAB13, RAB15, RAB19, RAB23, RAB27B, RAB32, RAB40B, RAB44, RAB6D, RAB9B, RABIF, RALGPS1, RAMP1, RANBP2, RAPGEF5, RARRES2, RASA1, RASAL3, RASD2, RASEF, RASGEF1B, RASGRF1, RASGRP3, RASSF8, RASSF9, RBFOX2, RBM47, RBM4B, RBMS2, RBMS3, RBMXL1, RBP1, RBP5, RDH5, REEP2, REEP6, REG4, REL, RELB, RELL2, RENBP, REST, RFTN2, RGMB, RGPD6, RGS13, RGS17, RGS18, RGS6, RHBDF1, RHBDF2, RHBDL2, RHBDL3, RHBG, RIC3, RIMBP3, RIMKLB, RIMS2, RIPK2, RIPPLY3, RMDN2, RNASE10, RNASEL, RND2, RNF130, RNF217, RNF222, ROBO1, ROR2, RORB, RORC, RPAP2, RPL36A-HNRNPH2, RPL9, RPS10-NUDT3, RPS6KA6, RPS6KC1, RSBN1L, RSKR, RSRC1, RTKN, RTL3, RTN4RL2, RTP5, RUNDC3A, RUNX3, RUSC2, S1PR5, SACK1F, SACM1L, SAG, SALL1, SALL4, SAMD10, SAMD12, SAMD14, SAMD9, SAMD9L, SAP25, SARDH, SATB2, SATL1, SC5D, SCAMP5, SCD5, SCIMP, SCML1, SCML2, SCN11A, SCN3A, SCN9A, SCNN1A, SCPEP1, SCRG1, SCRN1, SCUBE1, SCX, SDC4, SEC14L4, SEC62, SECISBP2L, SELENON, SEMA3A, SEMA4A, SEMA6B, SEMA7A, SENP8, SERF1A, SERP2, SERPINB8, SERPINI1, SETBP1, SFXN5, SGCE, SGK2, SGMS2, SGSM1, SH2B3, SH2D1B, SH2D2A, SH2D3C, SH2D6, SH3RF1, SHOC1, SHOX, SHROOM3, SHROOM4, SIGLEC10, SIGLEC14, SIGLEC6, SIRAL1, SIX4, SKAP2, SLAMF7, SLAMF8, SLC12A2, SLC12A5, SLC12A8, SLC13A3, SLC13A4, SLC13A5, SLC15A1, SLC16A10, SLC16A11, SLC16A13, SLC16A4, SLC16A6, SLC16A8, SLC17A5, SLC19A3, SLC1A2, SLC1A3, SLC22A15, SLC23A3, SLC24A3, SLC25A53, SLC26A2, SLC26A8, SLC27A1, SLC27A2, SLC28A2, SLC2A12, SLC2A14, SLC2A6, SLC30A3, SLC31A2, SLC36A1, SLC38A12, SLC38A7, SLC3A1, SLC41A2, SLC43A2, SLC45A3, SLC47A1, SLC4A1, SLC4A11, SLC4A8, SLC52A3, SLC5A2, SLC6A4, SLC7A14, SLC9A4, SLCO1A2, SLCO4C1, SLFN11, SLFN5, SLITRK4, SLITRK5, SMAGP, SMARCD3, SMIM31, SMPDL3A, SNCA, SNCAIP, SNORC, SNURF, SNX18, SNX24, SNX33, SNX8, SOAT1, SOBP, SOCS6, SORT1, SP1, SPACA6, SPATA31G1, SPATC1, SPC25, SPDYE1, SPDYE10, SPDYE15, SPDYE16, SPDYE2, SPDYE21, SPDYE5, SPDYE6, SPECC1, SPHK1, SPIB, SPINK9, SPMIP8, SPN, SPOCK3, SPP2, SPR, SPRED1, SPRY2, SPRY4, SPTSSB, SRC, SRFBP1, SRGAP1, SRGAP3, SRPK3, SSTR2, ST20-MTHFS, ST3GAL5, ST6GAL2, ST6GALNAC2, ST7, ST8SIA4, ST8SIA6, STAB1, STAC2, STARD5, STEAP2, STK3, STK31, STK32C, STK33, STMN3, STOX1, STOX2, STRA6, STX11, STXBP5L, STYK1, SULT1A4, SULT1B1, SULT1C4, SULT2A1, SUMO4, SUPV3L1, SVOP, SYCP3, SYK, SYNE1, SYNGR3, SYNJ1, SYNJ2BP, SYNJ2BP-COX16, SYNPO2L, SYP, SYT1, SYT11, SYT12, SYTL2, TACC2, TAGLN3, TANK, TAS2R4, TASL, TBC1D12, TBC1D23, TBC1D24, TBC1D30, TBC1D3I, TBC1D8B, TBPL2, TBX18, TBX21, TBXAS1, TCEAL3, TCEAL4, TCEAL9, TCF23, TCF4, TCP11L1, TCTN1, TDRD15, TDRD9, TECTA, TESK1, TFDP2, TFPT, TGFBR3, THAP10, THEMIS2, THNSL1, TIAM1, TIAM2, TIGD2, TIGIT, TIPE2, TLCD2, TLCD4, TLDC2, TLE4, TLR3, TLR7, TM4SF19, TMC7, TMCC2, TMCC3, TMEM106A, TMEM121, TMEM150A, TMEM150C, TMEM163, TMEM178B, TMEM182, TMEM184A, TMEM191B, TMEM191C, TMEM212, TMEM217, TMEM26, TMEM265, TMEM266, TMEM44, TMEM45A, TMEM52B, TNF, TNFRSF1A, TNFRSF9, TNFSF10, TNFSF14, TNFSF15, TNNT1, TNP1, TNXB, TOP1, TOP2A, TOPORS, TP53I11, TP53I3, TP53RK, TP73, TPM2, TPPP, TPST1, TRIM2, TRIM32, TRIM36, TRIM56, TRIM6, TRIM72, TRIQK, TRMT1L, TRMT5, TRMT9B, TRPA1, TRPC3, TRPS1, TSC22D1, TSHZ3, TSLIG3A, TSNAXIP1, TSPAN13, TSPAN15, TSPAN33, TSPAN6, TSPYL5, TTC16, TTC23, TTC24, TTC28, TTC9C, TTI2, TTYH1, TTYH3, TUBB6, TUBG2, TUSC3, TWIST1, TXK, TYRO3, TYROBP, UACA, UBALD1, UBASH3B, UBLCP1, UBTD2, UCHL1, UCK2, UGT2A1, UGT8, ULBP1, ULBP2, UNC13A, UNC13C, UNC5B, UNC80, UPK1B, UPK3B, UQCRHL, USP11, USP13, USP27X, USP54, USP6, UTP14C, VANGL1, VCAM1, VCAN, VEZT, VIPR1, VN1R1, VN1R2, VNN2, VPS50, VPS52, VSIG10, VSTM2L, VSTM4, WBP2NL, WDFY2, WDPCP, WDR17, WDR20, WDR5B, WDR89, WDR93, WFS1, WIPF3, WNT10A, WNT11, WNT7B, WWTR1, XCL1, XCL2, XIAP, XIRP1, XK, XKR9, XRCC4, YAE1, YPEL1, ZACN, ZBED2, ZBED3, ZBED8, ZBTB12, ZBTB16, ZBTB20, ZBTB3, ZBTB45, ZBTB6, ZBTB7A, ZBTB7C, ZBTB8A, ZBTB8B, ZBTB9, ZC3H10, ZC3H11D, ZC3H12C, ZC3H13, ZCCHC18, ZDHHC14, ZEB2, ZFHX3, ZFP14, ZFP36L1, ZFP57, ZFP62, ZFP82, ZFR, ZFR2, ZFTA, ZHX1, ZIM3, ZMYM4, ZNF135, ZNF154, ZNF17, ZNF175, ZNF189, ZNF208, ZNF213, ZNF219, ZNF221, ZNF229, ZNF230, ZNF233, ZNF234, ZNF235, ZNF253, ZNF260, ZNF28, ZNF280B, ZNF285, ZNF302, ZNF334, ZNF362, ZNF366, ZNF397, ZNF417, ZNF418, ZNF429, ZNF439, ZNF440, ZNF442, ZNF469, ZNF483, ZNF486, ZNF501, ZNF502, ZNF503, ZNF516, ZNF532, ZNF540, ZNF547, ZNF555, ZNF556, ZNF562, ZNF566, ZNF572, ZNF575, ZNF578, ZNF594, ZNF606, ZNF607, ZNF608, ZNF625, ZNF629, ZNF641, ZNF660, ZNF671, ZNF677, ZNF681, ZNF683, ZNF691, ZNF695, ZNF711, ZNF713, ZNF716, ZNF724, ZNF730, ZNF737, ZNF763, ZNF771, ZNF772, ZNF774, ZNF780A, ZNF780B, ZNF785, ZNF786, ZNF793, ZNF81, ZNF813, ZNF814, ZNF844, ZNF90, ZNF91, ZNF99, ZNRD2, ZSCAN18
Column: 40364_2022_358_MOESM3_ESM.xlsx-Downregulated_DEGs-Table_S3_Downregulated_differential_expression_genes_DEGs_in_ITNKs_compared_to_NK_cells_Log2FC_1_pval_0_05

Genes (894): A4GALT, ABCA2, ABCA3, ABLIM1, ACOXL, ACP3, ACTN1, ACTN3, ACY3, ADAM15, ADAM8, ADAMTS1, ADAMTS10, ADAMTS14, ADAMTS7, ADCY4, ADCY6, ADGRG3, ADM, ADPRH, ADSS1, AFAP1L1, AFAP1L2, AGAP3, AGO2, AGRN, AHI1, AHR, AHRR, AIFM2, AIFM3, AJM1, AK1, AK4, AK8, ALCAM, ALDH3A2, ALDH3B1, ALDOC, AMPD3, ANKDD1A, ANKRD29, ANKRD50, ANKRD55, ANKZF1, ANO7, ANTKMT, ANXA8, ANXA8L1, ANXA9, APBA1, APC2, APLN, APOC2, APOL4, APP, ARAP3, ARHGAP10, ARHGAP32, ARHGAP9, ARHGEF17, ARHGEF4, ARHGEF40, ARHGEF7, ARID3A, ARK2C, ASB13, ASB9, ASIC3, ASL, ATF5, ATP13A4, ATP6V1E2, ATP8B4, ATXN7L1, B3GNT7, B4GALNT1, BAHCC1, BAIAP3, BANK1, BCL2L15, BCL2L2, BCL6, BEGAIN, BICDL2, BMF, BMP8B, BNIP3, BNIP3L, BOK, BRICD5, BRME1, C11orf21, C16orf86, C19orf44, C1QTNF6, C1orf198, C2CD2, C2orf72, C2orf81, C3, C5, C5AR2, CA6, CABLES1, CABP4, CACFD1, CACNA1D, CACNA1F, CALCB, CALHM1, CAMK1, CAPN12, CAPRIN2, CAPS2, CARD10, CARD19, CARD9, CARNS1, CASQ1, CATSPER1, CAVIN3, CBFA2T3, CCDC141, CCDC180, CCDC188, CCDC50, CCDC78, CCNB3, CCNJL, CCR3, CCR8, CD109, CD151, CD300C, CD4, CD40LG, CD63, CD72, CD79B, CD82, CDC42BPA, CDC42EP1, CDH24, CDKN1A, CEL, CELSR3, CEP170B, CES3, CES4A, CFAP45, CFH, CHAC1, CHD5, CHDH, CHKA, CHMP4C, CHRNA6, CHST2, CHURC1-FNTB, CIDEB, CITED4, CKB, CLCN2, CLDN9, CLEC3B, CLIP2, CLNK, CMA1, CNR2, COL18A1, COL23A1, COL25A1, COL4A4, COL7A1, COL9A2, CPAMD8, CPLX1, CPNE5, CPNE7, CPS1, CPXM1, CRACR2A, CRACR2B, CREB3L4, CRELD1, CRLF2, CRYBG2, CRYBG3, CSF2, CSF2RB, CSGALNACT1, CSPG4, CSRNP1, CST3, CTNND1, CTSW, CXCL16, CXXC5, CYP1A1, CYP1B1, CYS1, CYSLTR1, DACT3, DCBLD2, DDIT4, DENND3, DENND6B, DERL3, DIP2C, DIXDC1, DLG5, DMD, DNAH1, DNAH11, DNAH14, DNAI2, DNAJC5B, DOCK7, DOK3, DOK7, DPEP2, DRAXIN, DRC10, DSCAML1, DST, DUSP2, DUSP5, DYNC2I1, DYNC2LI1, EFEMP2, EGR1, EIF4A2, ELFN2, EMX1, ENO2, ENTPD1, EPHA4, EPHX1, EPS8, EPS8L2, EPS8L3, ERN1, ETV4, EVA1A, EVA1B, EXD3, F12, F2RL3, F5, FAAH2, FAM110C, FAM124B, FAM131A, FAM13A, FAM153A, FAM162A, FAM229A, FAM43A, FBLN7, FBP1, FCER1G, FES, FGD5, FGF11, FHL2, FILIP1L, FKBP9, FLNB, FN1, FOXB1, FRMD4B, FRY, FSCN1, FSD1, FUCA1, FUCA2, FUT1, FXYD1, FXYD2, FXYD7, FZD6, FZD7, G0S2, GADD45B, GADD45G, GALE, GAS2L1, GAS6, GAS7, GBE1, GFRA2, GFY, GGT1, GGT5, GIPR, GLIS2, GLP1R, GNA11, GNA15, GOLGA8A, GOLGA8B, GOLGA8N, GOLGA8O, GOLGA8Q, GOLGA8R, GOLGA8S, GOLGA8T, GOLIM4, GORASP1, GPER1, GPI, GPR146, GPR152, GPR157, GPR68, GPSM1, GRAMD1B, GRAMD4, GSN, GSTM2, GSTP1, GSTT2B, GTF2H2C, GUCY1B1, HAGHL, HAVCR1, HCAR1, HDAC5, HEATR9, HERPUD1, HES6, HEXIM1, HHEX, HHLA2, HK2, HLF, HMOX1, HNF1B, HOMER2, HOMER3, HOOK2, HPCAL1, HRH1, HS6ST2, HSBP1L1, HSD11B1L, HSD3B7, HSF4, HSH2D, HSPA1B, HSPA6, HSPG2, ICA1, ICAM4, ICAM5, ICOSLG, ID2, IER2, IER3, IER5, IER5L, IFITM10, IFNL1, IFRD1, IGDCC4, IGF1, IGF1R, IGFBP2, IGFBP7, IL1R1, IL6R, IL7R, IL9R, INAFM2, INF2, INPP5F, INSC, IRAK1BP1, IRAK3, IRF2BPL, IRF5, IRS2, IRX3, IRX5, ISYNA1, ITGA1, ITGA11, ITGAD, ITGAM, ITGAX, ITM2A, IZUMO4, JAG1, JAG2, JMJD7-PLA2G4B, JUN, JUP, KBTBD3, KCNJ13, KCNN3, KCNN4, KCNQ5, KCP, KCTD11, KCTD3, KDELR3, KDM4B, KDM6B, KIAA1958, KIR2DL4, KISS1R, KIT, KLF10, KLF11, KLF8, KLF9, KLRB1, KLRC2, KLRC3, KLRF2, KNDC1, KRT81, KRT86, LAT2, LATS2, LAYN, LDHD, LDOC1, LGALS3, LHX1, LILRA2, LIMS2, LINGO3, LMNTD2, LOXHD1, LOXL3, LPCAT2, LRRC23, LRRC27, LRRC75B, LTC4S, LTK, LYL1, LYN, LYNX1, MACC1, MAFF, MAGEF1, MAMDC2, MAMDC4, MAML3, MAP2K6, MAP3K6, MAP3K8, MAPK12, MAPK8IP3, MAPRE3, MATCAP1, MBOAT7, MC1R, MCAM, MCF2L, MCTP2, MDC1, MED12L, METRN, METRNL, METTL27, MEX3B, MFSD6L, MGST2, MIB1, MICALL2, MIIP, MINDY1, MISP3, MLC1, MMP11, MMP14, MMP15, MMP25, MMRN2, MNMIP1, MPG, MPZL2, MPZL3, MSRA, MST1, MTMR11, MTSS1, MUC20, MUC4, MXI1, MXRA7, MYH10, MYL5, MYO18B, MYO7A, MYOM1, MYRF, MZB1, N4BP3, NAALADL1, NAV1, NCF4, NCR1, NCR2, NCS1, NDFIP2, NDST1, NEB, NEK3, NEK8, NEUROG3, NHERF2, NHLRC4, NINJ1, NKD1, NKD2, NLRP1, NME1-NME2, NME3, NNAT, NOD2, NOG, NOL3, NOL4L, NOXA1, NPEPL1, NPTX1, NQO1, NR1H3, NR2F6, NR4A1, NR4A3, NRARP, NREP, NRIP3, NRP2, NTRK1, NUDT10, NUDT16, NUP62CL, NXPH4, ODAD1, OGFRL1, OLIG3, OPRL1, OR4E1, ORAI2, OXCT2, OXR1, P2RX1, P2RY1, P3H4, P4HA1, P4HA2, PAQR6, PARD3B, PARVB, PAWR, PAX2, PBLD, PCDH8, PCED1A, PCGF2, PCOLCE, PCP2, PCSK4, PDE4A, PDE7B, PDE8A, PDE8B, PDE9A, PEAK3, PFKFB4, PGF, PHKA1, PHLDA2, PHLDB1, PHLPP1, PIGZ, PIK3R6, PIP5K1B, PITPNM2, PKDREJ, PLA2G4A, PLA2G6, PLAU, PLCD3, PLCG2, PLCH2, PLEKHH2, PLEKHN1, PLIN3, PLK2, PLOD1, PLPPR2, PLXNB1, PLXNB2, PMCH, PON2, PPARD, PPFIA4, PPP1R13L, PPP1R26, PPP1R3G, PRAG1, PRAM1, PRKCD, PRKRIP1, PRNP, PRSS53, PRSS57, PRX, PSD, PSEN2, PTCH2, PTGDS, PTGER1, PTGER3, PTGS1, PTGS2, PTK6, PTPN14, PTPRN2, PXDC1, PYGM, PYROXD2, RAB11FIP5, RAB32, RAB38, RAD50, RAMP1, RASA3, RASGRP4, RASL11B, RASSF4, RASSF8, RBM33, RBPJ, RCN3, REDIC1, REM2, REPIN1, RET, RFX8, RGL3, RGS16, RGS2, RGS6, RGS9, RGS9BP, RHOB, RHOBTB3, RIMKLA, RIN1, RLF, RMND5B, RNASET2, RNF130, RNF207, RNF208, RNF227, RNF39, RPRML, RPS4Y2, RPS9, RRAD, RTKN, RXRA, RYR1, S100A13, S100P, SACK1A, SAMD14, SAPCD1, SASH1, SAXO4, SCART1, SCNN1D, SDK2, SELL, SEMA3B, SERPINA1, SERPINA11, SERPINE1, SERPINE2, SERTAD1, SESTD1, SETD7, SH2D4A, SH3TC1, SHISAL1, SHROOM1, SIDT2, SIGLEC7, SIX4, SIX5, SKIL, SLC12A8, SLC14A1, SLC14A2, SLC16A14, SLC16A3, SLC16A5, SLC22A15, SLC25A36, SLC28A3, SLC29A1, SLC34A1, SLC37A1, SLC37A2, SLC40A1, SLC46A1, SLC49A3, SLC9A5, SLC9A7, SLFN13, SMAD3, SMAD5, SMAD6, SMIM10, SMIM24, SMIM35, SMOX, SMYD3, SNAI1, SNED1, SNX14, SNX33, SNX9, SOX13, SOX18, SOX4, SPAG4, SPATA3, SPI1, SPIN3, SPINK2, SPIRE1, SPMIP1, SPP1, SPRED3, SPRY1, SPRYD7, SRGAP3, SSH3, SSX2B, STAG3, STAM, STAP1, STARD10, STARD8, STBD1, STC2, STX1B, SUOX, SYCE2, SYK, SYNGR2, SYTL2, SYTL3, TAC4, TAGLN, TBC1D3L, TBX10, TBX6, TBXA2R, TCEA2, TCF4, TCIRG1, TCN2, TEC, TENT5A, TGM1, TGM2, TGM4, TGM5, THBS1, THEM5, TIE1, TIMP1, TIMP2, TIPARP, TKTL1, TLE1, TLE6, TMEM169, TMEM198, TMEM225B, TMEM231, TMEM38A, TMEM8B, TMPRSS6, TMX4, TNFRSF10D, TNFRSF11A, TNFRSF12A, TNFRSF18, TNFRSF4, TNFRSF8, TNFSF11, TNFSF4, TNNI2, TNNT3, TNR, TNS1, TNXB, TOR4A, TP73, TPCN1, TPO, TPSB2, TRIB1, TRIM47, TRIM7, TRIO, TRIQK, TRPM5, TRPT1, TRPV3, TSPAN2, TSPAN32, TSPAN4, TSPYL2, TST, TTC38, TTLL10, TTLL3, TTLL7, TTYH2, TUBA8, TVP23C-CDRT4, TXNIP, TYROBP, UBXN10, UBXN11, UGGT2, UNC93B1, USP35, USP53, VASH1, VAT1, VEGFA, VENTX, VGF, VLDLR, VWA7, VWDE, WASF1, WDR27, WDR41, WHRN, WNT11, WNT9A, WSB1, YPEL4, ZBTB47, ZCCHC24, ZDBF2, ZDHHC11, ZDHHC14, ZFHX3, ZFYVE9, ZG16B, ZGRF1, ZKSCAN2, ZKSCAN3, ZMIZ1, ZMYND10, ZNF160, ZNF20, ZNF292, ZNF296, ZNF333, ZNF35, ZNF395, ZNF408, ZNF622, ZNF667, ZNF683, ZNF703, ZNF768, ZNF80, ZNF816, ZNF821, ZNF853, ZNF92, ZSCAN10, ZSCAN31, ZSCAN9, ZSWIM6
Column: 40364_2022_358_MOESM2_ESM.xlsx-Upregulated_DEGs-Table_S2_Upregulated_differential_expression_genes_DEGs_in_CD8_ITNKs_compared_to_CD8_T_cells_Log2FC_1_padj_0_05
Caption: TCR signaling, in general, they downregulated TCF7 and LEF1 (Fig. 3F and Tables S1, S**2**)  Additional file 2: Table S2. KEGG analysis of differential expression genes (DEGs) in CD8 ITNKs compared to CD8 T cells

Genes (569): ABCF2, ABCG2, ABI3, ABTB3, ACOT7, ACSL6, ADAM12, ADAMTS17, ADAT3, ADCY9, ADGRA2, AIF1, AK5, AK6, ALDH4A1, AMIGO1, ANKRD35, ANKRD46, APOL3, APOL6, AQP3, ARHGAP26, ARHGAP31, ARHGEF11, ARL15, ASB2, ASF1A, ATP1A3, ATP8A2, AURKA, AUTS2, B3GAT1, B3GLCT, BATF, BCL7A, BICDL1, BLVRA, BRI3, BTLA, C1orf21, C3AR1, C4orf46, CAPN5, CARD6, CARMIL1, CARMIL3, CASD1, CASP3, CASZ1, CBR3, CBX2, CCDC112, CCDC28B, CCL22, CCL25, CCL3, CCL4, CCL4L2, CCNA2, CCNB1, CCNI2, CCR1, CCR2, CCR5, CCR6, CCR7, CCRL2, CD1A, CD200R1, CD248, CD38, CD79A, CD80, CDC50B, CDH17, CDK1, CDK18, CDKN2A, CDKN2C, CDON, CEACAM1, CEBPD, CEBPE, CEMP1, CENPA, CENPE, CEP55, CEP70, CFP, CHAC2, CHI3L2, CHRNA9, CHST10, CIB2, CIMAP1B, CIMAP3, CKAP5, CLEC12B, CLIC5, CLIC6, CLTA, CLTC, CMTM8, CNN3, CNOT12, COA7, COCH, COL5A2, COL6A2, COLGALT2, COPRS, COXFA4L3, CPPED1, CPVL, CRIM1, CUX2, CX3CR1, CXCL8, CXCR1, CXCR3, CXCR4, CXCR6, CYP2J2, CYP2U1, CYP4F22, CYRIA, CYSTM1, CYTH3, DBNDD2, DDR1, DDX60, DENND2D, DEPDC1B, DHFR2, DKC1, DLGAP5, DMXL2, DNAI3, DNAJC6, DRC2, DTHD1, DTX3, DTX3L, DYRK3, DYSF, E2F8, ECHDC3, EDARADD, EFNA4, EGFL6, ELOVL4, EMP1, EOMES, EPAS1, EPB41L2, EPHA1, EPHB1, EPHX4, EPN2, EPSTI1, ERCC6L, ESCO2, ESR2, ETV1, ETV7, EVC, EVC2, EXO5, EXOC6, EXOC6B, F2R, F2RL1, F7, FAM131B, FAM171A1, FAM241B, FAM81A, FAR2, FBXO10, FCGRT, FCMR, FCRL3, FCRL6, FGFBP2, FGL2, FGR, FITM2, GALNT12, GAREM2, GART, GBGT1, GBP1, GBP4, GCAT, GCH1, GCNT2, GCNT4, GDAP1, GDF10, GIMAP1, GIMAP4, GIMAP5, GIMAP7, GIMAP8, GINS3, GLB1L2, GLI2, GNAO1, GNPDA1, GOLGA7B, GPAT3, GPC1, GPR25, GPR27, GPR34, GPR63, GRAP2, GRAPL, GRN, GSDMA, GSDMB, GZMH, GZMK, GZMM, H1-0, H1-2, H2AC19, H2AC20, H2AC6, H2BC12, H2BC21, H2BC9, H4C9, HAPLN3, HDDC2, HEMGN, HFE, HHAT, HIVEP3, HKDC1, HLA-DOA, HLA-DQB2, HMGN2, HMMR, HOOK1, HOXB4, HOXB7, HOXB9, HOXC4, HPDL, HPSE, HSD17B14, HVCN1, HYLS1, ICA1L, IFI16, IFI30, IFI44, IFI44L, IFIT3, IFNG, IFNGR2, IFNLR1, IFT54, IFT81, IGSF11, IKZF3, IL15, IL24, IL27RA, IL4, IL4I1, IL5, INCENP, INSL3, INSR, IPO4, IRF1, IRS1, ITGA3, JAKMIP2, JAM3, JDP2, JHY, JPH1, KBTBD11, KCNA2, KCNQ3, KCTD1, KIAA0408, KIF20A, KIR2DS4, KIRREL2, KL, KLF4, KLF5, KLHDC7B, KLHL3, KLRC1, KLRD1, KLRG1, KPNA2, KRT72, KRT73, LAG3, LAMP3, LANCL2, LARP4, LDAH, LDLRAP1, LGALS9, LGR6, LILRB1, LILRB2, LOC102724594, LOXL1, LPAR3, LRFN3, LRIG1, LRRN1, LTA, LTB, LTBP1, LYAR, LZTFL1, MAF, MAGI3, MANBAL, MANEAL, MAPK11, MATK, MBOAT2, MCOLN2, MCOLN3, MEGF6, MELTF, MEOX1, MEST, METTL1, MOV10, MPP7, MRC2, MRPL27, MSC, MT1E, MT1F, MT1G, MT1X, MTNAP1, MTREX, MTUS1, MVB12B, MX1, MYO1B, MYO5C, NCAPG, NCKAP5L, NDC80, NDRG2, NDUFAF4, NEO1, NETO2, NEURL1B, NEXN, NKG7, NKX3-1, NOP2, NPC2, NPDC1, NR3C2, NRN1, NSG1, NUDT7, OAF, OAS1, OAS2, OBSCN, OGDH, OLFM2, OSTM1, OTOF, PACSIN1, PAK1, PARP11, PARP9, PBK, PC, PDCD1, PDCD2L, PDF, PDGFD, PDGFRB, PEDS1-UBE2V1, PFKFB2, PHGDH, PHLDB2, PICK1, PIK3AP1, PIK3R3, PIMREG, PLAAT3, PLAAT4, PLCB1, PLEK, PLEKHG3, PLK1, PLSCR1, PLXDC1, PLXNA1, PLXNA4, PNMA2, PODXL2, POLR1G, PPARG, PPARGC1B, PPFIA3, PPP2R2B, PRDM11, PRKAR1B, PRKCE, PRKCZ, PROK2, PRR5L, PRSS23, PRTFDC1, PTGIS, PTRH1, PVRIG, PYHIN1, PZP, RAB15, RAB19, RAB27B, RABEP2, RABIF, RALGPS1, RASGRP3, RCAN2, REG4, RELL2, RENBP, RHBDL3, RHOU, RIC3, RIMKLB, ROBO1, ROBO3, RORC, RRAGD, RRM2, RRP1B, RRS1, RSAD2, RTN4R, RTP4, RWDD2B, S100B, S1PR5, SAMHD1, SARDH, SAV1, SCD5, SCML1, SDF2L1, SEMA7A, SHISA2, SIGLEC10, SIGLEC6, SIK1, SIRAL1, SLAMF8, SLC16A1, SLC25A4, SLC26A11, SLC26A4, SLC2A6, SLC31A2, SLC35F3, SLC36A1, SLC46A3, SLC4A4, SLC5A5, SLC60A1, SLC7A3, SMAGP, SMARCD3, SNRPG, SNTA1, SNTG2, SNX24, SNX8, SORBS3, SORT1, SP110, SPC25, SPDL1, SPEG, SPINT1, SRD5A3, SRPX, SSTR3, ST8SIA1, STAT1, STMN3, SUSD4, SYNJ2BP, TAF4B, TAP1, TAP2, TBC1D2, TCEAL3, TGFBR3, THNSL1, TIPE2, TLE2, TLR3, TMEM150A, TMEM163, TMOD2, TNFRSF1A, TNFRSF9, TNFSF15, TOP1, TOP2A, TP53I11, TRIM22, TRMT5, TRNT1, TRPA1, TSEN2, TSGA10, TSHZ3, TSPYL5, TTC16, TTK, TUBG1, TWSG1, TXNDC9, TYMP, UACA, UBE2C, UBE2W, ULBP1, ULBP2, USP6NL, VCAM1, VIPR1, WDR77, ZBED2, ZBED3, ZBTB9, ZFP3, ZFTA, ZIC2, ZNF101, ZNF154, ZNF219, ZNF229, ZNF239, ZNF280B, ZNF287, ZNF33B, ZNF365, ZNF467, ZNF575, ZNF629, ZNF706, ZNF844, ZSWIM5
Column: 40364_2022_358_MOESM2_ESM.xlsx-Downregulated_DEGs-Table_S2_Downregulated_differential_expression_genes_DEGs_in_CD8_ITNKs_compared_to_T_cells_Log2FC_1_padj_0_05

Paper: PMC8943975 (part 2 of 2)
